Paper: PMC8145618
Source: Rummagene, which extracts columns of genes from supplementary tables. Genes are given as human symbols even where the study used another organism, and not in the table's order.

Column: Table_2.xlsx-Sheet3-Unnamed_4
Caption: host immune response, and interleukin 1 receptor antagonist (IL1RN) involved in signal transduction ( **Supplemental Table S2**)  10 highest up-regulated and 10 down-regulated differentially expressed probes following challenge of MDMs with either S. pneumoniae or δply. Differentially expressed probes referenced in the text are highlighted in bold  Click here for additional data file
Genes (13): ID3, NUDT6, S100PBP, TNFRSF4, TNFRSF9, FABP4, GPR34, MERTK, PARP8, TCL1A, RALGPS2, IL1RN, FAM217B

Column: Table_2.xlsx-Sheet3-Unnamed_10
Genes (18): TMC6, CXCL1, CXCL3, ITGB8, CCL1, IL1A, ITPKB, NFATC1, CCL20, SH2D3C, INHBA, MIS18BP1, ARHGAP9, IL1B, TBC1D10C, LYL1, PIK3IP1, THBD

Column: Table_2.xlsx-Sheet3-Unnamed_16
Genes (15): GIMAP6, WNT5A, HHEX, PTGS2, GEM, PHLDA1, P2RY13, TNF, NR4A3, GIMAP1, KLHDC8B, CXCL8, G0S2, NAMPT, FLI1

Column: Table_4.xlsx-Sheet1-Table_S4_Summary_of_differentially_expressed_genes_related_to_the_Oxidative_stress_GO_term
Caption: term for oxidative stress response were highlighted for each strain ( Figure 1 and **Supplemental Table S4**)  Summary of differentially expressed genes related to the Oxidative stress GO term. In bold are the terms TNF, PTGS2 and HMOX1 referenced in the text  Click here for additional data file
Genes (20): APEX1, HMOX1, EZH2, JAK2, KDM6B, ZC3H12A, TNF, RGS14, JUN, TXNRD1, NR4A2, NR4A3, PPIF, VRK2, SFPQ, FOXO3, PTGS2, CFLAR, TNFAIP3, GCLM

Column: fimmu-12-573266.nxml--Unnamed_1
Caption: the three conditions with an F statistic value of less than 0.05 (summarised in **Table 1**)  Differentially expressed proteins at 6 h following challenge with S pneumoniae or ΔplyGene namePTGS1OXSR1SMARCA2/SMARCA 4LGALS3BPUBTD2PGM1VPS13CMYOB9BDDX46NOP2CCDC22SNX8LYRM7MOSPD2SPTBN1PGLSPSMD5UBE4ADDAH2TARSHDHD5CNPY2MTCH1GCN1DNASE2DNPH1PIEZO1NUP155RPS15AMMAA
Genes (20): GCN1, UBTD2, MOSPD2, CNPY2, OXSR1, HDHD5, TARS1, DNASE2, DDX46, DNPH1, MTCH1, PGLS, UBE4A, NUP155, RPS15A, CCDC22, MMAA, PIEZO1, NOP2, DDAH2
